Paper: PMC6892387
Gene lists read by software from the paper's tables and supplementary files (Rummagene). Names were converted to human gene symbols, whatever the organism studied; row order is not kept.

Column: i1552-5783-60-5-1491.nxml--ID
Caption: postmortem subject, which included eight patients with AD (mean age, 80 ± 12.7 years) (**Table 1**)  Demographic Data for Control Tissue SamplesC1C2C3C4C5C6C7C8C9C10C11
Genes (8): C12orf57, C2, C3, C4A, C5, C6, C7, C9
